Paper: PMC7720406
Source: Rummagene, which extracts columns of genes from supplementary tables. Genes are given as human symbols even where the study used another organism, and not in the table's order.

Column: 40478_2020_1088_MOESM1_ESM.docx-0-Gene
Caption: RNA samples were isolated from regular neural cultures or astroglial cells using TRIzol (Invitrogen). **1**  Additional file 1. Supplementary Table 1. List of qRT-PCR primers
Genes (16): PLIN2, LRP1, KIF5A, KIF3A, SREBF1, ABCA2, KIF1A, ABCG1, DYNC1H1, APOE, ABCG4, LDLR, ABCA1, PLIN3, NR1H2, PLTP
